Source: Rummagene, which extracts columns of genes from supplementary tables. Genes are given as human symbols even where the study used another organism, and not in the table's order.

Genes (30): ADORA3 AOC3 CCR2 CDK1 CTSK CTSS ESR2 HTR1A ICAM1 KIT LTA4H LTB4R MPO NOS2 NR3C1 PDE4D PIK3CG PIM2 PLA2G1B PRKCQ PTGER4 ROCK1 ROCK2 S1PR1 SERPINA6 SRC STAT3 TERT TK1 VDR
Column: pharmaceuticals-17-00423.nxml-Table_4-Common_Name

Genes (6): CCR2 ICAM1 KIT MPO NOS2 STAT3
Column: pharmaceuticals-17-00423.nxml-Table_5-Gene

Paper: PMC11054655
